Paper: PMC13003602
Source: Rummagene, which extracts columns of genes from supplementary tables. Genes are given as human symbols even where the study used another organism, and not in the table's order.

Column: Table_4.XLSX-Supplementary_Table_4-Unnamed_5
Genes (1073): AANAT ABAT ABCC10 ABCC2 ABCE1 ABCG4 ABHD8 ABL1 ABRACL ACAD11 ACADSB ACLY ACO2 ACOT9 ACP3 ACRBP ACTR10 ACVR1B ACVRL1 ADAM12 ADCK5 ADCY6 ADCY9 ADGRA1 ADPRHL1 ADTRP AGBL1 AGFG1 AGTR2 AHDC1 AIDA AKAP13 AKAP14 AKAP19 ALDH9A1 ALDOC ALKAL1 ANAPC10 ANAPC13 ANKLE1 ANKRD26 ANKRD28 ANKRD33 ANKRD44 ANKRD9 ANKS1A ANO1 ANO8 ANXA7 APELA APOO APP ARF3 ARF5 ARG2 ARHGAP28 ARHGAP44 ARHGDIG ARID4A ARMC6 ARMH3 ARMH4 ARRDC4 ARTN ARX ASAP3 ASB6 ASNS ASNSD1 ASS1 ATF2 ATF4 ATG101 ATP11A ATP2C1 ATP5MC3 ATP5MG ATP5PF ATP6V0B ATP6V0E1 ATP6V0E2 ATP6V1C1 ATP6V1D ATXN10 AUTS2 AXIN1 AZIN1 B3GNT3 B4GALT2 BAALC BABAM1 BCCIP BEGAIN BET1L BLK BLTP2 BLTP3A BNIP1 BOP1 BORCS8 BROX BTD BTRC BUB3 C10orf71 C10orf88 C10orf90 C16orf96 C1GALT1 C1QTNF5 C1orf210 C2CD4A C2orf66 C3orf70 C6orf120 C9orf78 CACNA1E CACNA1I CACNB3 CACYBP CADM2 CAPN7 CAPN8 CARHSP1 CBL CBX6 CBX7 CBY1 CCDC124 CCDC134 CCDC14 CCDC141 CCDC85A CCDC88A CCND1 CCNT1 CCR7 CD14 CD164L2 CD4 CD7 CDC16 CDCA7 CDIP1 CDKN1B CENPL CEP55 CEP63 CFAP144 CFAP36 CFAP52 CFAP57 CHADL CHAMP1 CHCHD1 CHCHD4 CHD4 CHGB CHID1 CHN1 CHRNA1 CHST12 CILP2 CINP CITED2 CLCN7 CLDN15 CLDN25 CLIC4 CLRN3 CNNM1 CNP CNTN4 CNTNAP5 COL28A1 COL4A3 COL4A4 COL6A6 COLQ COMMD5 COMMD9 COP1 COPS7A CORO7 COX15 COX16 CPE CPN1 CPNE4 CPSF1 CPXM2 CRACD CRAT CRBN CREBBP CREBRF CRISPLD2 CRLS1 CRYBA1 CSDC2 CSRP3 CTBP1 CTBP2 CTHRC1 CTNNA2 CTPS2 CTSB CTTN CUL4A CUTC CUZD1 CWC22 CXXC5 CYGB CYP2C18 CYYR1 DACT1 DARS2 DCAF13 DCUN1D2 DDA1 DDRGK1 DDX17 DDX23 DEFB4A DENND6B DESI1 DHCR7 DHRS13 DHX32 DISP1 DKK3 DLGAP2 DLK1 DLK2 DLX1 DLX2 DLX5 DLX6 DMAP1 DMBT1 DMC1 DMD DNAAF9 DNAH7 DNAJA3 DNAJC13 DNAJC7 DNAL4 DNASE1 DNASE1L2 DND1 DNMBP DOLK DOLPP1 DPCD DPH2 DRC12 DRC2 DRGX DUSP1 DUSP28 DYNC1H1 DYNC1I2 DYNLT2 E2F2 E2F8 EAF1 EBF1 EBF3 EBNA1BP2 ECI1 EDN1 EDN2 EDRF1 EEF1G EFEMP1 EFHC1 EHBP1 EHHADH EIF1 EIF2S1 EIF2S3 EIF3B EIF3F ELOVL2 ENTPD1 ENTPD3 ENTPD7 EP300 EPB41 EPHB1 ERAL1 ERCC6 ERGIC1 ERI3 ERICH1 ERMARD ESX1 ETS1 EXOSC2 F10 F13A1 F7 FADD FAM110C FAM199X FAM222B FAM234A FAM76A FAM78A FARS2 FASTKD5 FAT3 FBLN1 FBXO25 FBXO40 FBXW10B FBXW4 FCHO1 FCN3 FDFT1 FFAR4 FGF19 FGF3 FGF4 FGF8 FGR FJX1 FKBP10 FKBP11 FLI1 FLOT2 FNBP1 FOXI2 FOXN1 FOXP2 FRA10AC1 FUBP3 FZD6 GABPA GADD45B GADL1 GALNT15 GALNT18 GAPDH GARIN2 GAS6 GASK1A GATA4 GATAD2A GCC1 GCM2 GCNT2 GGCT GJD3 GLIS2 GLRB GLUL GMEB1 GNB3 GNB4 GNG7 GOT1 GPC1 GPC2 GPCPD1 GPHN GPR107 GPR155 GPR162 GPR26 GPR52 GRAP2 GRIA2 GRID1 GRIP2 GRM4 GRTP1 GSG1L GTF2H5 GTF3C1 GTF3C3 GTPBP1 GTPBP2 GTPBP3 HACL1 HAP1 HAPLN4 HARS1 HARS2 HAT1 HBA1 HBZ HECA HECW2 HELLS HGH1 HHIP HHIPL2 HIBADH HIBCH HINFP HIVEP1 HIVEP3 HMGA1 HMOX2 HMX2 HMX3 HOMER3 HPS1 HPS6 HPSE2 HSF1 HSP90AA1 HTRA1 ID3 IER5 IER5L IFFO1 IFITM5 IFNGR1 IFT38 IGFBP2 IGFBP4 IGFBP5 IK IKZF5 IL13RA2 IL17A IL17F IL1RAPL2 IL20RA IL22RA2 IL5RA ILRUN ING4 INTS15 INTS5 IP6K3 IPO13 IRS1 IRS2 ITGA6 ITM2B ITPR3 JAK3 JAM2 JAZF1 JMJD6 JOSD1 JUP KALRN KANSL2 KATNIP KCNIP2 KCNJ1 KCNJ5 KCNMB2 KCNN1 KDM4A KIAA0040 KIAA0930 KIAA1210 KIAA1614 KIRREL3 KLF10 KLHL10 KLHL11 KLHL15 KLHL2 KLHL20 KLHL25 KLHL36 KLHL9 KMT2A KPNA1 KRT10 KRT12 KRT13 KRT14 KRT17 KRT222 KRT23 KRT24 KRT40 KRT9 KY L3MBTL2 L3MBTL4 LAG3 LAMA1 LAMC3 LAMP1 LDB1 LDLRAD3 LDLRAP1 LEMD2 LGI1 LIPH LONRF3 LPAR5 LPAR6 LRCH2 LRRC18 LRRC30 LRRC73 LRRN1 LRRTM1 LSM3 LSM8 LTBP1 LTO1 LUC7L LY86 LZTS3 MACO1 MAD1L1 MAD2L1BP MAEA MAF MAF1 MAK MAP1S MAP3K13 MAP3K20 MAP3K5 MAP3K6 MAP4K3 MAP7 MAU2 MCAM MCF2L MCM3 MCM8 MED4 MEF2B MEI1 METAP1D METTL22 METTL23 METTL6 MFF MFN1 MFRP MFSD11 MFSD6 MGAT3 MGAT5B MGMT MGRN1 MIA3 MICAL2 MIEF1 MIGA2 MKI67 MLF2 MLN MMAA MOK MPG MRM2 MROH1 MRPL28 MRPL3 MRPL34 MRPL44 MRPL51 MRPS14 MSMO1 MSTN MTFR1L MTIF2 MTURN MXRA7 MYLK MYO16 MYO18A MYOF MYOZ1 NAA60 NAB1 NADSYN1 NAV2 NCAN NCAPD2 NCKAP5L NCS1 NDUFA1 NDUFA13 NDUFA2 NECTIN1 NEDD9 NEIL2 NEK8 NEMP2 NEURL1B NHERF4 NKIRAS2 NKRF NKX1-1 NKX2-3 NKX2-5 NLRC3 NLRX1 NMRAL1 NOD1 NOP2 NPBWR1 NPM3 NPRL3 NPS NPTXR NR2C2AP NR2F6 NR4A1 NRG3 NRN1 NT5C3B NTM NTMT1 NTN1 NUDT1 NUDT14 NUDT15 NUDT16L1 NUDT3 NUFIP2 NUP188 NUP214 NUP50 OCEL1 OCLN ODAD4 ODF1 OGA OLA1 OPCML OPRD1 OR4S2 OR5AP2 ORMDL1 OSBPL10 OSGEPL1 OTUD4 OTX1 OXNAD1 P3H3 P3H4 PACSIN1 PALS1 PAM16 PAMR1 PAPOLG PAQR8 PARP1 PAX4 PCDH17 PCDH20 PCDHA1 PCDHA11 PCDHA12 PCDHA13 PCDHA2 PCDHA3 PCDHA4 PCDHA5 PCDHA6 PCDHA7 PCDHA8 PCDHA9 PCDHAC1 PCID2 PCYT1B PDE6C PDGFB PDIA2 PDK1 PDK3 PDLIM1 PERCC1 PEX13 PEX7 PGAP1 PGAP6 PGGHG PGRMC1 PHACTR4 PHF10 PHF12 PHF5A PHYHD1 PIANP PIF1 PIGH PIGK PIGS PIK3CA PIK3R4 PIPOX PKHD1 PLCE1 PLEK2 PLEKHA1 PLEKHA8 PLEKHH1 PLPP7 PLS3 PLVAP PMM1 PMM2 PMP22 PMS1 PNPT1 POFUT4 POLA1 POLH POLL POLR1C POLR3H POLR3K POMGNT2 POMT1 POU2AF1 POU2AF3 PPFIA1 PPP1R3A PPP2R5C PPP3CB PPP4R3B PRDM12 PROCA1 PROZ PRPSAP1 PRR5L PRRC2B PRRT1B PRRX2 PSMA3 PSMD13 PSTK PTGES PTMS PTPA PTPRE PTPRF PTPRM PUM2 PUS10 QRFP QRICH2 RAB34 RAB42 RABGAP1L RAD51B RAG1 RAG2 RANGAP1 RAPGEF1 RAPGEF4 RASA3 RASGRP3 RASL10A RB1 RB1CC1 RBBP7 RBFOX1 RBMS3 RBP4 RBX1 RC3H1 RCBTB2 RCC1 RCOR1 RDH11 REL REPS2 RFTN1 RFXANK RGS11 RGS16 RGS8 RGSL1 RHBDD1 RHBDF1 RHBDF2 RHCE RHOB RIBC1 RIC8A RIMS2 RNASEL RND1 RNF145 RNF26 RORA RPL14 RPL23A RPL26L1 RPL3 RPL37A RPL39L RPS10 RPS19BP1 RPS27A RSKR RSRP1 RUNX3 RYR2 SACK1F SANBR SARM1 SAT1 SCNN1A SCRN3 SCX SDC1 SDF2 SDHAF3 SEC14L1 SEC24C SELENON SEPTIN14 SEPTIN6 SEPTIN9 SERAC1 SESN2 SESTD1 SEZ6 SH3BP5 SH3GLB2 SH3PXD2B SH3RF3 SHANK3 SHARPIN SHISA8 SIRT3 SLC10A1 SLC13A2 SLC19A3 SLC25A12 SLC25A28 SLC25A32 SLC25A42 SLC25A43 SLC25A5 SLC35A4 SLC35D3 SLC35F4 SLC35G1 SLC40A1 SLC46A1 SLC4A11 SLC5A5 SLC6A14 SLC6A6 SLC6A9 SLC8A3 SLC9A1 SLCO3A1 SLX4 SMAD1 SMARCAL1 SMARCE1 SMC1B SMIM13 SMIM29 SMOC1 SNRNP25 SNRPC SNU13 SNX19 SNX8 SNX9 SORBS1 SOS1 SOWAHC SP9 SPAG5 SPDEF SPHK1 SPINK7 SREBF2 SRL SRRM1 SRSF2 SRSF4 SRSF5 ST18 ST3GAL3 ST6GALNAC1 ST6GALNAC2 ST6GALNAC3 ST6GALNAC5 STEEP1 STING1 STK10 STK17B STT3B STUM STX10 STX8 SUCLA2 SUGP1 SUGP2 SUN2 SUPT6H SUSD4 SUSD6 SV2B SYAP1 SYCP2L SYF2 SYNGR1 SYNJ2 SYNJ2BP SYNPO2L SYTL1 TAAR9 TAB1 TAC1 TACC2 TAF11 TAF12 TAF1A TAMALIN TAOK1 TAPBPL TAX1BP1 TBL1XR1 TCEA3 TDRP TECPR2 TEF TEKT3 TENM4 TEX36 TFAP2A TFAP4 TGFBR2 THUMPD2 THY1 TIMM9 TJAP1 TLCD1 TLL1 TLL2 TLR5 TM6SF2 TM9SF3 TMBIM6 TMCO1 TMCO6 TMEM114 TMEM125 TMEM161A TMEM17 TMEM170B TMEM181 TMEM186 TMEM192 TMEM200B TMEM221 TMEM222 TMEM229B TMEM273 TMEM41A TMEM43 TMEM50A TNN TNR TNRC6B TNRC6C TNS4 TOB2 TOMM22 TOP2A TOR1A TOR1B TRAF4 TRAF6 TRAM2 TRAP1 TRMT6 TRNAU1AP TRNT1 TSLIG3A TSPAN4 TTC36 TTN TULP4 TVP23B TXLNB TXLNG UBALD1 UBE2A UBE2D2 UBE2O UBE4A UBLCP1 UBOX5 UBR5 UCK1 UCK2 UNC119 UPF3A UPF3B UPK3A UROC1 UROS USHBP1 USP10 USP2 USP20 USP28 USP34 USP43 USP47 USP54 USP7 UVSSA VAMP1 VASN VPS13C VPS28 VPS51 VPS8 VSTM4 VTI1B VTN WASF2 WDFY4 WDPCP WDR20 WDR27 WDR55 WDR75 WDTC1 WIPF1 WNT1 WNT7B WWOX XKR5 XPC XPNPEP3 XPO1 XPO5 XPR1 XRCC6 YIPF3 YJEFN3 YTHDF2 ZC3H7B ZDHHC13 ZDHHC14 ZDHHC7 ZFX ZFYVE26 ZIC1 ZIC4 ZKSCAN7 ZMAT2 ZMAT3 ZNF318 ZNF384 ZNF385B ZNF385C ZNF639 ZNF648 ZNF827 ZNF839 ZNRF2 ZP4
